Paper: PMC4853521
Gene lists read by software from the paper's tables and supplementary files (Rummagene). Names were converted to human gene symbols, whatever the organism studied; row order is not kept.

Column: supp_mcs.a000844_SuppTable1.xlsx-Sheet1-gene
Caption: Supplemental Material
Genes (14): ACAN, AGBL1, AHNAK, APOB, BRS3, CAST, DLG3, EPHA10, ETV3L, IQCN, LRRIQ4, RBMXL3, SCN3A, TMEM87B
